Paper: PMC4132760
Gene lists read by software from the paper's tables and supplementary files (Rummagene). Names were converted to human gene symbols, whatever the organism studied; row order is not kept.

Column: supp_gku656_nar-02457-a-2013-File012.xls-hMSC_microarray_after_Ago2-TargetID
Caption: SUPPLEMENTARY DATA
Genes (61): AIRE AKR1D1 AKR7A2 BGN CCR6 COL8A2 COX6C CREB1 CTSD DIS3L2 DUSP19 EFNA4 ERAP2 F2R FARSB FKTN GFRA2 GGA1 GJC1 HNRNPR IFT38 IL18 IRF3 ITIH5 KCNH6 LAIR1 LILRB1 LILRB3 MSH3 ORC6 PCLAF PDCD7 PDE4C PLK1 PNPT1 PRRC2C PSMD12 RBBP4 RNASE10 ROCK2 RPL18A RPL7L1 RPLP2 SALL3 SELENOW SHCBP1 SKI SLC16A12 SLC44A4 STX10 SUV39H2 TMEM177 UBXN10 VIPR1 VMP1 XPNPEP3 XTBD1 ZMAT3 ZNF430 ZNF486 ZNF549

Column: supp_gku656_nar-02457-a-2013-File012.xls-qt_RT-PCR-Ave_exp
Caption: SUPPLEMENTARY DATA
Genes (6): ASCL1 DNMT3B GFAP NANOG POU5F1 SOX2

Column: gku656.nxml--mRNA
Caption: we constructed luciferase reporter vectors with the 3′UTR mRNA of potential targets of miR-9, miR-30**2**  Summary of the luciferase assay results for the targeting of the indicated 3′UTRs by the indicated miRNAs and isomiRs. The brackets mark targetscan predictions that are discordant with the resultsPTENBTG2CDH1DNMT3BNCAM2HMGA2BTG1Rock1
Genes (7): BTG1 BTG2 CDH1 DNMT3B HMGA2 NCAM2 PTEN
